Paper: PMC7736069
Gene lists read by software from the paper's tables and supplementary files (Rummagene). Names were converted to human gene symbols, whatever the organism studied; row order is not kept.

Column: v1.xml-Table_1-Gene
Genes (21): COL7A1, NLRP1, IL2RB, NTRK1, SCN9A, NLRP3, USH2A, CAPN5, ABCA12, C10orf105, PTPN2, BTNL2, CD247, NLRC4, CDH23, ANKRD55, PTPN22, TYK2, PLEC, INSRR, LRBA
